Paper: PMC6156243
Gene lists read by software from the paper's tables and supplementary files (Rummagene). Names were converted to human gene symbols, whatever the organism studied; row order is not kept.

Column: JCMM-22-4630.nxml--Molecule
Caption: role of m6A modification in the regulation of cancers which are shown in Table **1**  The dual role of m6A modification in human cancersm6A modification inhibits the tumour progressionMETTL3METTL14FTOALKBH5YTHDF2m6A modification promotes the tumour progression
Genes (5): ALKBH5, FTO, METTL14, METTL3, YTHDF2
